Paper: PMC9132939
Source: Rummagene, which extracts columns of genes from supplementary tables. Genes are given as human symbols even where the study used another organism, and not in the table's order.

Column: 41467_2022_30582_MOESM2_ESM.xlsx-S6-yaxis
Caption: Supplementary Tables
Genes (148): ACVR1B, ACVR1C, AKT1, AKT2, AKT3, ALK, ARFGAP1, ATM, ATR, AURKA, AURKB, AURKC, AXL, BCL2, BIRC5, BRAF, BRD2, BRD3, BRD4, BRD9, BRDT, BRSK2, CAPN1, CDK1, CDK2, CDK4, CDK5, CDK6, CDK7, CDK9, CHEK1, CHEK2, CLK4, CRBN, CSF1R, DAPK3, DDR1, DHFR, DOT1L, EDNRA, EGFR, EGLN1, EPHB4, ERBB2, ERBB4, ESR1, ESR2, EZH2, FAS, FGFR1, FGFR2, FGFR3, FLT1, FLT3, FLT4, FNTA, FYN, GSK3A, GSK3B, HDAC1, HDAC2, HDAC3, IDH1, IDH2, IGF1R, ITK, JAK1, JAK2, JAK3, KDR, KIF11, KIT, KRAS, L3MBTL3, LCK, LIMK1, LRRK2, LTK, MAP3K8, MAP4K2, MAPK7, MARK4, MCL1, MDM2, MDM4, MET, MRE11, MTOR, NAMPT, NTRK1, NTRK2, NTRK3, NUAK1, NUAK2, PAK1, PARP1, PARP2, PDGFRA, PDGFRB, PDK1, PIK3CA, PIK3CB, PIK3CD, PIK3CG, PIKFYVE, PIM1, PIM3, PLK1, PLK2, PLK3, PPARG, PPM1D, PRKCD, PTPN11, PTPN6, RAC1, RAC2, RAC3, RET, RIPK1, ROCK1, ROCK2, ROS1, RXRA, SGK2, SGK3, SHH, SIRT1, SIRT2, SMARCA2, SMARCA4, SMO, SRC, SRPK1, SYK, TBK1, TEC, TEK, TGFB1, TGFBR1, TNKS2, TOP1, TOP2A, TP53, USP1, USP47, USP7, WEE1
